Paper: PMC13548026
Gene lists read by software from the paper's tables and supplementary files (Rummagene). Names were converted to human gene symbols, whatever the organism studied; row order is not kept.

Column: MOL2-9999-0-s003.xlsx-Supplementary_Table_5A-Supplementary_Table_5A_Significantly_Activated_Transcription_Factors_in_Responders_R_and_Non-Responders_NR
Genes (726): ABL1 AEBP1 AHR AIP AIRE APEX1 AR ARID1A ARID1B ARID3A ARID3B ARID4A ARID4B ARID5B ARNT ARX ASCL1 ASCL2 ASXL1 ATF1 ATF2 ATF3 ATF4 ATF5 ATF6 ATF7 ATOH1 ATOH7 BACH1 BACH2 BARX1 BARX2 BATF BCL11A BCL11B BCL3 BCL6 BCLAF1 BCOR BHLHA15 BHLHE40 BHLHE41 BMAL1 BMAL2 BRCA1 BRD4 BTG2 CAMTA1 CDX1 CDX2 CEBPA CEBPB CEBPD CEBPE CEBPG CEBPZ CIITA CLOCK CREB1 CREB3 CREB3L1 CREB3L3 CREB5 CREBBP CREBZF CREM CRX CTBP1 CTBP2 CTCF CTCFL CTNNB1 CUX1 CXXC1 DACH1 DAXX DBP DDIT3 DEAF1 DLX1 DLX2 DLX3 DLX4 DLX5 DMAP1 DMTF1 DNMT1 DNMT3A DNMT3B DOT1L E2F1 E2F2 E2F3 E2F4 E2F5 E2F6 E2F7 E4F1 EBF1 EBF3 EGR1 EGR2 EGR3 EGR4 EHF ELF1 ELF2 ELF3 ELF4 ELF5 ELK1 ELK3 ELK4 EMX2 EN1 ENO1 EOMES EP300 EPAS1 ERF ERG ESR1 ESR2 ESRRA ESRRB ESRRG ETS1 ETS2 ETV1 ETV2 ETV3 ETV4 ETV5 ETV6 ETV7 EWSR1 EZH2 FEV FEZF1 FEZF2 FGF2 FHL2 FLI1 FOS FOSB FOSL1 FOSL2 FOXA1 FOXA2 FOXA3 FOXC1 FOXC2 FOXD1 FOXD3 FOXE1 FOXF1 FOXF2 FOXG1 FOXH1 FOXI1 FOXJ1 FOXL2 FOXM1 FOXN1 FOXN4 FOXO1 FOXO3 FOXO4 FOXP1 FOXP2 FOXP3 FOXQ1 GABPA GATA1 GATA2 GATA3 GATA4 GATA5 GATA6 GBX2 GCM1 GFI1 GFI1B GLI1 GLI2 GLI3 GLIS3 GRHL2 GRHL3 GSC GTF2I GTF2IRD1 GTF3A HAND1 HAND2 HBP1 HCFC1 HDAC1 HDAC3 HDAC4 HDAC5 HDAC7 HDAC9 HDGF HES1 HES6 HESX1 HEY1 HEY2 HEYL HHEX HIC1 HIF1A HIF3A HINFP HIPK2 HIVEP1 HIVEP2 HIVEP3 HLF HLX HMGA1 HMGA2 HMGB2 HNF1A HNF1B HNF4A HNF4G HOPX HOXA1 HOXA10 HOXA11 HOXA13 HOXA2 HOXA4 HOXA5 HOXA7 HOXA9 HOXB1 HOXB13 HOXB2 HOXB3 HOXB4 HOXB5 HOXB7 HOXB9 HOXC13 HOXC6 HOXC8 HOXD1 HOXD13 HOXD3 HOXD4 HOXD8 HR HSF1 HSF2 HSF4 HTATIP2 ID1 ID2 ID3 ID4 IKZF1 IKZF4 ING4 INSM1 IRF1 IRF2 IRF3 IRF4 IRF5 IRF6 IRF7 IRF8 IRF9 IRX1 ISL1 JARID2 JDP2 JUN JUNB JUND KAT2B KAT5 KAT6A KAT6B KAT7 KCNIP3 KDM2A KDM5A KDM5B KDM5C KDM5D KLF1 KLF10 KLF11 KLF12 KLF13 KLF15 KLF17 KLF2 KLF3 KLF4 KLF5 KLF6 KLF7 KLF8 KLF9 KMT2A KMT2B LEF1 LHX1 LHX2 LHX3 LHX8 LITAF LMO2 LMO4 LMX1A LMX1B LRRFIP1 LYL1 MAF MAFA MAFB MAFG MAFK MAML1 MAX MAZ MBD1 MBD2 MECOM MECP2 MED1 MEF2A MEF2B MEF2C MEF2D MEIS1 MEIS2 MEOX1 MEOX2 MITF MKX MLXIPL MNT MNX1 MSC MSX1 MSX2 MTA1 MTA3 MTF1 MTF2 MXD1 MXI1 MYB MYBL1 MYBL2 MYC MYCN MYF5 MYF6 MYOCD MYOD1 MYOG MYRF MYT1 MZF1 NAB2 NANOG NCOA1 NCOA2 NCOA3 NCOA6 NCOR1 NCOR2 NEUROD1 NEUROD2 NEUROD6 NEUROG1 NEUROG2 NEUROG3 NFAT5 NFATC1 NFATC2 NFATC3 NFATC4 NFE2 NFE2L1 NFE2L2 NFE2L3 NFIA NFIB NFIC NFIL3 NFIX NFKB1 NFKB2 NFKBIB NFKBIZ NFX1 NFYA NFYB NFYC NHLH1 NKRF NKX2-1 NKX2-2 NKX2-5 NKX3-1 NKX3-2 NKX6-1 NONO NOTCH1 NOTO NPAS2 NPM1 NR0B1 NR0B2 NR1D1 NR1H2 NR1H3 NR1H4 NR1I2 NR1I3 NR2C1 NR2C2 NR2E1 NR2E3 NR2F1 NR2F2 NR2F6 NR3C1 NR3C2 NR4A1 NR4A2 NR4A3 NR5A1 NR5A2 NR6A1 NRF1 NRG1 NRL NSD2 NUPR1 OLIG1 OLIG2 ONECUT1 OTX2 OVOL1 PA2G4 PARK7 PATZ1 PAWR PAX1 PAX2 PAX3 PAX4 PAX5 PAX6 PAX7 PAX8 PAX9 PBRM1 PBX1 PBX2 PDX1 PEG3 PGR PHF20 PHF5A PHOX2A PHOX2B PIAS1 PIN1 PITX1 PITX2 PITX3 PKNOX1 PLAG1 PLAGL1 PLAGL2 PML POU1F1 POU2AF1 POU2F1 POU2F2 POU2F3 POU3F1 POU3F2 POU4F1 POU4F2 POU5F1 PPARA PPARD PPARG PPARGC1A PPARGC1B PRDM1 PRDM16 PRDM2 PRDM4 PREB PROP1 PROX1 PRRX1 PTF1A PURA RARA RARB RARG RB1 RBPJ RCOR2 REL RELA RELB REST RFX1 RFX3 RFX5 RFXANK RFXAP RORA RORB RORC RREB1 RUNX1 RUNX2 RUNX3 RXRA RXRB RXRG SALL1 SALL2 SALL3 SALL4 SATB1 SATB2 SCX SETBP1 SF1 SFPQ SIM2 SIN3A SIRT1 SIX1 SIX3 SKIL SMAD1 SMAD2 SMAD3 SMAD4 SMAD5 SMAD6 SMAD7 SMAD9 SMARCA1 SMARCA4 SMARCA5 SMARCB1 SMARCC1 SNAI1 SNAI2 SOX10 SOX11 SOX17 SOX18 SOX2 SOX4 SOX5 SOX6 SOX9 SP1 SP2 SP3 SP4 SP6 SP7 SPDEF SPI1 SPIB SPIC SREBF1 SREBF2 SRF SRSF2 SRY SSRP1 STAT1 STAT2 STAT3 STAT4 STAT5A STAT5B STAT6 STOX1 SUPT20H TADA2A TAF1 TAL1 TBP TBPL1 TBPL2 TBR1 TBX1 TBX15 TBX18 TBX2 TBX20 TBX21 TBX3 TBX5 TBX6 TBXT TCF12 TCF15 TCF20 TCF21 TCF3 TCF4 TCF7 TCF7L2 TEAD1 TEAD2 TEAD4 TEF TET1 TF TFAM TFAP2A TFAP2B TFAP2C TFAP2D TFAP4 TFCP2 TFDP1 TFDP2 TFDP3 TFE3 TFEB TGFB1I1 TGIF1 THAP11 THRA THRB TLX1 TLX3 TOX3 TP53 TP63 TP73 TRERF1 TRIM28 TRPS1 TSC22D1 TTF1 TWIST1 TWIST2 UBTF USF1 USF2 VDR VENTX VEZF1 VHL VSX2 WT1 WWTR1 XBP1 YAP1 YBX1 YBX3 YY1 ZBED1 ZBTB14 ZBTB16 ZBTB17 ZBTB18 ZBTB32 ZBTB33 ZBTB4 ZBTB7A ZBTB7B ZEB1 ZEB2 ZFHX3 ZFP42 ZFPM1 ZFPM2 ZFX ZGLP1 ZGPAT ZHX2 ZIC1 ZIC2 ZKSCAN7 ZMYND8 ZNF143 ZNF148 ZNF160 ZNF202 ZNF217 ZNF219 ZNF236 ZNF24 ZNF263 ZNF300 ZNF331 ZNF335 ZNF350 ZNF354C ZNF362 ZNF382 ZNF384 ZNF395 ZNF423 ZNF436 ZNF699 ZNF76 ZNF804A ZNF91 ZXDC

Column: MOL2-9999-0-s006.xlsx-Supplementary_Table_6-Supplementary_Table_6_Transcription_factors_and_targets_with_corresponding_DEGs_among_analyzed_groups
Genes (1184): ABL1 ADNP ADNP2 AEBP1 AEBP2 AHR AHRR AIP AIRE AKNA ALX1 ALX3 ALX4 ANKRD1 APBB1 APEX1 AR ARHGAP35 ARID1A ARID1B ARID3A ARID3B ARID4A ARID4B ARID5A ARID5B ARNT ARNT2 ARX ASCL1 ASCL2 ASCL4 ASH1L ASXL1 ATF1 ATF2 ATF3 ATF4 ATF5 ATF6 ATF6B ATF7 ATOH1 ATOH7 ATOH8 ATRX BACH1 BACH2 BARHL2 BARX1 BARX2 BATF BATF2 BATF3 BBX BCL11A BCL11B BCL3 BCL6 BCL6B BCLAF1 BCOR BHLHA15 BHLHE22 BHLHE23 BHLHE40 BHLHE41 BMAL1 BMAL2 BPTF BRCA1 BRD4 BRD7 BSX BTAF1 BTG2 CAMTA1 CARF CASZ1 CBFA2T3 CBFB CC2D1A CC2D1B CCDC62 CCND1 CDC5L CDX1 CDX2 CDX4 CEBPA CEBPB CEBPD CEBPE CEBPG CEBPZ CGGBP1 CHD4 CIC CIITA CITED2 CLOCK CNOT4 CNOT7 COPS5 CREB1 CREB3 CREB3L1 CREB3L2 CREB3L3 CREB3L4 CREB5 CREBBP CREBL2 CREBRF CREBZF CREG1 CREM CRX CTBP1 CTBP2 CTCF CTCFL CTNNB1 CUX1 CUX2 CXXC1 DACH1 DACH2 DAXX DBP DBX1 DDIT3 DDX5 DEAF1 DLX1 DLX2 DLX3 DLX4 DLX5 DLX6 DMAP1 DMBX1 DMRT1 DMRT3 DMRTA1 DMRTA2 DMTF1 DNAJC1 DNAJC2 DNMT1 DNMT3A DNMT3B DNMT3L DOT1L DPF3 DR1 DRAP1 DRGX DTX1 DUX4 E2F1 E2F2 E2F3 E2F4 E2F5 E2F6 E2F7 E2F8 E4F1 EBF1 EBF2 EBF3 EGR1 EGR2 EGR3 EGR4 EHF EID1 EID2B ELF1 ELF2 ELF3 ELF4 ELF5 ELK1 ELK3 ELK4 EMX1 EMX2 EN1 EN2 ENO1 EOMES EP300 EPAS1 ERF ERG ESR1 ESR2 ESRRA ESRRB ESRRG ESX1 ETS1 ETS2 ETV1 ETV2 ETV3 ETV4 ETV5 ETV6 ETV7 EVX1 EVX2 EWSR1 EZH2 FAM170A FERD3L FEV FEZF1 FEZF2 FGF2 FHL2 FIGLA FIZ1 FLI1 FLYWCH1 FOS FOSB FOSL1 FOSL2 FOXA1 FOXA2 FOXA3 FOXC1 FOXC2 FOXD1 FOXD2 FOXD3 FOXD4 FOXE1 FOXF1 FOXF2 FOXG1 FOXH1 FOXI1 FOXI3 FOXJ1 FOXJ2 FOXJ3 FOXK1 FOXK2 FOXL1 FOXL2 FOXM1 FOXN1 FOXN3 FOXN4 FOXO1 FOXO3 FOXO4 FOXO6 FOXP1 FOXP2 FOXP3 FOXP4 FOXQ1 FOXS1 FUS GABPA GATA1 GATA2 GATA3 GATA4 GATA5 GATA6 GATAD2B GBX2 GCM1 GCM2 GFI1 GFI1B GLI1 GLI2 GLI3 GLIS1 GLIS3 GMEB1 GRHL1 GRHL2 GRHL3 GSC GSC2 GSX1 GSX2 GTF2A1 GTF2B GTF2F1 GTF2I GTF2IRD1 GTF3A GZF1 HAND1 HAND2 HBP1 HCFC1 HDAC1 HDAC3 HDAC4 HDAC5 HDAC7 HDAC9 HDGF HELT HES1 HES3 HES4 HES5 HES6 HES7 HESX1 HEY1 HEY2 HEYL HHEX HIC1 HIF1A HIF3A HINFP HIPK2 HIRA HIVEP1 HIVEP2 HIVEP3 HLF HLX HMBOX1 HMG20B HMGA1 HMGA2 HMGB1 HMGB2 HMGXB4 HMX1 HMX2 HMX3 HNF1A HNF1B HNF4A HNF4G HOPX HOXA1 HOXA10 HOXA11 HOXA13 HOXA2 HOXA3 HOXA4 HOXA5 HOXA7 HOXA9 HOXB1 HOXB13 HOXB2 HOXB3 HOXB4 HOXB5 HOXB6 HOXB7 HOXB8 HOXB9 HOXC10 HOXC11 HOXC13 HOXC4 HOXC5 HOXC6 HOXC8 HOXC9 HOXD1 HOXD10 HOXD11 HOXD12 HOXD13 HOXD3 HOXD4 HOXD8 HOXD9 HR HSF1 HSF2 HSF4 HTATIP2 ID1 ID2 ID3 ID4 IKZF1 IKZF2 IKZF3 IKZF4 IKZF5 ING4 INSM1 IRF1 IRF2 IRF2BPL IRF3 IRF4 IRF5 IRF6 IRF7 IRF8 IRF9 IRX1 IRX2 IRX3 IRX4 IRX5 ISL1 ISL2 ISX JARID2 JAZF1 JDP2 JUN JUNB JUND KAT2A KAT2B KAT5 KAT6A KAT6B KAT7 KAT8 KCNIP3 KDM2A KDM2B KDM3B KDM5A KDM5B KDM5C KDM5D KLF1 KLF10 KLF11 KLF12 KLF13 KLF14 KLF15 KLF16 KLF17 KLF2 KLF3 KLF4 KLF5 KLF6 KLF7 KLF8 KLF9 KMT2A KMT2B KMT2C KMT2D KMT2E L3MBTL1 LBX1 LCOR LDB1 LEF1 LHX1 LHX2 LHX3 LHX4 LHX5 LHX6 LHX8 LHX9 LIMD1 LIN28A LITAF LMO1 LMO2 LMO3 LMO4 LMX1A LMX1B LRRFIP1 LYAR LYL1 MAF MAFA MAFB MAFF MAFG MAFK MAML1 MAML2 MAX MAZ MBD1 MBD2 MBD3 MECOM MECP2 MED1 MED12 MED15 MED23 MED26 MEF2A MEF2B MEF2C MEF2D MEIS1 MEIS2 MEIS3 MEOX1 MEOX2 MESP1 MESP2 MGA MID2 MIER1 MITF MIXL1 MKX MLX MLXIP MLXIPL MNT MNX1 MRTFA MSC MSGN1 MSX1 MSX2 MTA1 MTA2 MTA3 MTF1 MTF2 MUC1 MXD1 MXD4 MXI1 MYB MYBBP1A MYBL1 MYBL2 MYC MYCL MYCN MYF5 MYF6 MYOCD MYOD1 MYOG MYRF MYT1 MYT1L MZF1 NAB1 NAB2 NACC1 NACC2 NANOG NANOGP8 NCOA1 NCOA2 NCOA3 NCOA4 NCOA6 NCOR1 NCOR2 NDN NEUROD1 NEUROD2 NEUROD4 NEUROD6 NEUROG1 NEUROG2 NEUROG3 NFAT5 NFATC1 NFATC2 NFATC3 NFATC4 NFE2 NFE2L1 NFE2L2 NFE2L3 NFIA NFIB NFIC NFIL3 NFIX NFKB1 NFKB2 NFKBIB NFKBIE NFKBIZ NFX1 NFYA NFYB NFYC NHLH1 NHLH2 NKRF NKX2-1 NKX2-2 NKX2-3 NKX2-5 NKX2-6 NKX2-8 NKX3-1 NKX3-2 NKX6-1 NKX6-2 NKX6-3 NME2 NOBOX NONO NOTCH1 NOTO NPAS1 NPAS2 NPAS3 NPAS4 NPM1 NR0B1 NR0B2 NR1D1 NR1D2 NR1H2 NR1H3 NR1H4 NR1I2 NR1I3 NR2C1 NR2C2 NR2E1 NR2E3 NR2F1 NR2F2 NR2F6 NR3C1 NR3C2 NR4A1 NR4A2 NR4A3 NR5A1 NR5A2 NR6A1 NRF1 NRG1 NRIP1 NRL NSD1 NSD2 NUCKS1 NUPR1 OLIG1 OLIG2 OLIG3 ONECUT1 ONECUT2 ONECUT3 OSR1 OSR2 OTP OTX1 OTX2 OVOL1 OVOL2 PA2G4 PARK7 PARP10 PARP14 PARP9 PASD1 PATZ1 PAWR PAX1 PAX2 PAX3 PAX4 PAX5 PAX6 PAX7 PAX8 PAX9 PBRM1 PBX1 PBX2 PBX3 PBX4 PCBD1 PCGF2 PDX1 PEG3 PER2 PGR PHB1 PHF1 PHF20 PHF5A PHF8 PHOX2A PHOX2B PIAS1 PIAS2 PIAS3 PIAS4 PIN1 PIR PITX1 PITX2 PITX3 PKNOX1 PLAG1 PLAGL1 PLAGL2 PLSCR1 PML POU1F1 POU2AF1 POU2F1 POU2F2 POU2F3 POU3F1 POU3F2 POU3F3 POU3F4 POU4F1 POU4F2 POU4F3 POU5F1 POU6F1 POU6F2 PPARA PPARD PPARG PPARGC1A PPARGC1B PPP1R13L PRDM1 PRDM10 PRDM13 PRDM14 PRDM16 PRDM2 PRDM4 PRDM5 PRDM8 PREB PRMT5 PROP1 PROX1 PRRX1 PRRX2 PTF1A PURA PURB RARA RARB RARG RAX RB1 RBAK RBBP8 RBCK1 RBFOX2 RBPJ RBPJL RCOR1 RCOR2 REL RELA RELB RERE REST RFX1 RFX2 RFX3 RFX4 RFX5 RFX6 RFXANK RFXAP RHOXF1 RLF RNF14 RORA RORB RORC RREB1 RUNX1 RUNX1T1 RUNX2 RUNX3 RUVBL1 RXRA RXRB RXRG RYBP SALL1 SALL2 SALL3 SALL4 SAP30 SATB1 SATB2 SCRT1 SCX SETBP1 SF1 SFPQ SHOX SHOX2 SIM1 SIM2 SIN3A SIN3B SIRT1 SIRT6 SIX1 SIX2 SIX3 SIX4 SIX5 SKI SKIL SLC2A4RG SMAD1 SMAD2 SMAD3 SMAD4 SMAD5 SMAD6 SMAD7 SMAD9 SMARCA1 SMARCA4 SMARCA5 SMARCB1 SMARCC1 SMARCC2 SMARCD3 SMARCE1 SNAI1 SNAI2 SND1 SNW1 SOHLH1 SOHLH2 SON SOX1 SOX10 SOX11 SOX14 SOX15 SOX17 SOX18 SOX2 SOX21 SOX3 SOX4 SOX5 SOX6 SOX7 SOX8 SOX9 SP1 SP100 SP140 SP2 SP3 SP4 SP5 SP6 SP7 SP8 SPDEF SPEN SPI1 SPIB SPIC SPZ1 SRCAP SREBF1 SREBF2 SRF SRSF2 SRY SSRP1 ST18 STAT1 STAT2 STAT3 STAT4 STAT5A STAT5B STAT6 STOX1 SUPT20H SUPT3H TADA2A TAF1 TAF12 TAF4 TAF5 TAL1 TBL1X TBL1XR1 TBP TBPL1 TBPL2 TBR1 TBX1 TBX10 TBX15 TBX18 TBX19 TBX2 TBX20 TBX21 TBX22 TBX3 TBX4 TBX5 TBX6 TBXT TCF12 TCF15 TCF20 TCF21 TCF23 TCF3 TCF4 TCF7 TCF7L1 TCF7L2 TCFL5 TEAD1 TEAD2 TEAD4 TEF TERF2 TET1 TET2 TFAM TFAP2A TFAP2B TFAP2C TFAP2D TFAP2E TFAP4 TFCP2 TFCP2L1 TFDP1 TFDP2 TFDP3 TFE3 TFEB TFEC TGFB1I1 TGIF1 THAP1 THAP11 THAP12 THAP7 THAP9 THRA THRB TLE1 TLE3 TLE4 TLE5 TLX1 TLX2 TLX3 TOB1 TOX TOX2 TOX3 TP53 TP53BP1 TP63 TP73 TRERF1 TRIB3 TRIM14 TRIM15 TRIM21 TRIM22 TRIM24 TRIM25 TRIM27 TRIM28 TRIM31 TRIM5 TRIM62 TRIM8 TRPS1 TRRAP TSC22D1 TSG101 TSHZ1 TSHZ3 TTF1 TWIST1 TWIST2 UBP1 UBTF UNCX URI1 USF1 USF2 UTF1 VAX1 VAX2 VDR VENTX VEZF1 VHL VSX1 VSX2 WNT3A WT1 WWTR1 XBP1 XPC YAP1 YBX1 YBX2 YBX3 YY1 YY2 ZBED1 ZBED6 ZBTB10 ZBTB12 ZBTB14 ZBTB16 ZBTB17 ZBTB18 ZBTB2 ZBTB20 ZBTB22 ZBTB32 ZBTB33 ZBTB38 ZBTB4 ZBTB44 ZBTB48 ZBTB5 ZBTB7A ZBTB7B ZBTB7C ZBTB8A ZBTB8B ZC3H8 ZEB1 ZEB2 ZFAT ZFHX2 ZFHX3 ZFHX4 ZFP1 ZFP42 ZFP57 ZFP64 ZFP90 ZFPM1 ZFPM2 ZFX ZGLP1 ZGPAT ZHX1 ZHX2 ZHX3 ZIC1 ZIC2 ZIC3 ZIK1 ZKSCAN3 ZKSCAN4 ZKSCAN7 ZMIZ1 ZMYND11 ZMYND8 ZNF134 ZNF135 ZNF14 ZNF140 ZNF143 ZNF148 ZNF16 ZNF160 ZNF165 ZNF174 ZNF175 ZNF184 ZNF189 ZNF195 ZNF2 ZNF20 ZNF202 ZNF205 ZNF217 ZNF219 ZNF224 ZNF230 ZNF236 ZNF239 ZNF24 ZNF250 ZNF256 ZNF260 ZNF263 ZNF266 ZNF267 ZNF268 ZNF274 ZNF277 ZNF281 ZNF287 ZNF292 ZNF296 ZNF300 ZNF304 ZNF316 ZNF32 ZNF322 ZNF331 ZNF335 ZNF350 ZNF354C ZNF362 ZNF382 ZNF383 ZNF384 ZNF395 ZNF398 ZNF410 ZNF417 ZNF419 ZNF423 ZNF431 ZNF436 ZNF444 ZNF451 ZNF461 ZNF492 ZNF503 ZNF512B ZNF513 ZNF521 ZNF569 ZNF571 ZNF652 ZNF653 ZNF667 ZNF671 ZNF692 ZNF699 ZNF711 ZNF746 ZNF750 ZNF76 ZNF77 ZNF79 ZNF8 ZNF804A ZNF85 ZNF91 ZSCAN10 ZSCAN18 ZSCAN21 ZSCAN26 ZSCAN9 ZXDA ZXDC

Column: MOL2-9999-0-s006.xlsx-Supplementary_Table_6-Unnamed_3
Genes (488): ABCA4 ABCC8 ABCC9 ABCG4 ACSL6 ADA ADAM12 ADAMTS16 ADCY1 ADCY10 ADH1C ADSS1 AGT AIFM1 AIFM2 AIP ALAS1 ALCAM ALDH1A1 ALDH1A2 AMH AMIGO2 ANGPTL4 ANKRD11 ANKRD37 AQP5 ARAP1 ARID3C ARL4A ARVCF ARX ASS1 ATF1 ATP12A ATP1A1 AZGP1 B3GAT3 BCAR1 BCAT1 BCHE BCL2L14 BCL9L BEST1 BMPER BPI BRINP1 BTC C1QTNF3 CA2 CACNA1G CAPN2 CAPNS1 CASP1 CASP9 CAVIN2 CCAR2 CCL17 CCL19 CCL22 CCL26 CCN6 CCR2 CCR4 CCR7 CD101 CD200 CD47 CD70 CDC42BPG CDH15 CDH5 CDKN1C CENPW CES1 CETN2 CFB CHD5 CHGB CHRNA7 CHST2 CITED1 CLDN1 CLDN16 CLDN5 CLK3 CNN2 COL11A1 COL18A1 COL4A1 COL4A2 COL9A3 COXFA4 CPE CPT1A CREB3L3 CRLF1 CSF3 CSPG4 CTSE CTTN CX3CR1 CXADR CXCL1 CXCL6 CYP24A1 CYP2F1 CYP4F2 DACT3 DBN1 DCAF6 DDIT4 DEAF1 DEFA5 DEFA6 DENND2B DES DHRS2 DHRS9 DIAPH1 DIAPH2 DKC1 DKK2 DLG4 DLL3 DLX2 DNM3 DNMT3A DPP3 DPY19L1 DR1 DROSHA DUSP10 DYRK2 EBI3 ECE1 EDN1 EDN3 EEF1A2 EFHD2 EFNB3 EHD1 EIF2AK1 EIF2S3 EIF4G1 ELANE ELOVL3 EMD ENDOU EPAS1 EPSTI1 ERBB3 EYA2 FADD FADS1 FADS2 FAIM FAIM2 FBLIM1 FBP1 FCER1A FGF19 FGF9 FLG FMN2 FMR1 FOXJ1 FOXP2 FRK FSCN1 FTH1 GAP43 GATA5 GCNT4 GDF5 GFAP GFRA2 GJB1 GJC2 GJC3 GLDC GPR19 GRHL3 GRIN1 GRPR GTF3A GUCY2D H3-3A HCAR1 HDAC8 HEBP2 HEPH HEYL HMGB3 HNMT HOXC11 HPGD HPS5 HPSE2 HSPA1A HSPA1B HUS1 HYOU1 ICA1 IFI27 IGBP1 IGF2 IGFBP5 IL17A IL17F IL17RB IL19 IL22 IL33 IL36G INPPL1 INSM1 IRF6 ITGA11 ITGB3 ITGB8 ITIH3 JPH2 KAT5 KCNIP4 KCNJ8 KCNMB1 KCNQ3 KDM2B KIF1A KLF3 KLF9 KRT12 KRT7 L1TD1 LBP LDHC LHX2 LIG3 LIPC LPL LRP5 LTB LUM LZTS2 MAB21L2 MACC1 MAGEA11 MAGOHB MAML1 MAP1B MAP2K1 MCAM MCTS1 MET MGAT1 MMP10 MMP11 MMP13 MMRN1 MOK MOV10L1 MPO MRPL21 MTA2 MTHFR MTUS1 MYCBP MYH11 NAA10 NACA NACC2 NAP1L4 NEFH NEUROG3 NFE2 NFKBIB NKX2-3 NOTCH4 NOTUM NOX4 NPTX1 NR0B2 NR1H4 NRCAM NRN1 NTRK2 OAS1 OCRL OMA1 OPRD1 ORM1 OTOF P2RX1 PABPC4 PADI1 PADI3 PAH PAWR PAX4 PAX8 PBXIP1 PC PDE7B PDE9A PDK3 PDK4 PDP1 PDZK1 PEG10 PER1 PEX3 PFKFB3 PGRMC1 PIDD1 PIGA PIK3R1 PITPNB PKP1 PLA2G2A PLAAT3 PLAC1 PLB1 PLCB4 PLD2 PLG PLSCR1 PLSCR2 PLXNB3 POF1B POLB POLR1F POLR2H PPIA PPP1R14A PPP2R2C PPP4C PRDM8 PRG4 PRICKLE3 PRLR PRX PSCA PSMD10 PTGER1 PTHLH PTK2B PTPN13 PTPN9 PWP1 PYGM RAB9A RAC1 RAD21 RAET1G RASGEF1B RBM3 RBMX RBP5 REN RETNLB RGS13 RGS5 RNASE1 RNF26 RNF40 RNH1 RP1 RPA3 RPE65 RPL10 RPL21 RPL26 RPL36A RPL37 RPS12 RPS13 RPS15A RPS16 RSPO2 RXRB S100B S1PR1 SALL2 SCMH1 SCN2A SCN5A SDC1 SDS SEC24C SEMA5A SEMA6A SEPTIN7 SERPINB2 SERPINE2 SFPQ SFRP1 SFRP4 SFTPB SGCA SIX1 SIX3 SKI SKIL SKP2 SLC13A5 SLC14A2 SLC16A7 SLC1A2 SLC25A14 SLC25A5 SLC26A9 SLC29A4 SLC2A10 SLC2A3 SLC30A2 SLC6A6 SLC9C1 SLCO1B1 SLCO2B1 SLITRK6 SMYD2 SOCS3 SOX2 SOX9 SPATA12 SPEF2 SPEG SPEN SPG7 SQSTM1 SRA1 SRCAP SRD5A1 SRPX2 SRR SSR1 SSTR5 STAG2 STYXL1 SULT1E1 SULT4A1 SYN2 SYN3 SYNM TAF7L TAT TBC1D14 TBL1X TBX2 TCIRG1 TENT4A TGM2 THBS2 TLCD3A TLCD3B TLL1 TNFRSF10B TNFRSF4 TNMD TOB1 TP53I11 TP53TG5 TREX2 TRIM35 TRPC4 TSFM TUBA4A TXNRD3 UBE2A ULK3 URI1 UXT VAMP4 VAMP7 VNN1 WFS1 WNT5B WNT6 WWC1 XIAP XRCC4 XYLT1 ZBTB16 ZBTB17 ZNF300 ZNF503 ZNF750 ZXDB

Column: MOL2-9999-0-s006.xlsx-Supplementary_Table_6-Unnamed_6
Genes (640): ABCA4 ABCB4 ABCD2 ABCG8 ACMSD ACSL3 ACYP2 ADAM12 ADAMTS16 ADCY10 ADGRB1 ADGRG2 ADH4 ADRA2A ADRB2 AEBP1 AFF2 AFF3 AGO4 AHRR AKAP12 AKAP4 ALDH3A2 ALDOB ALG1 ALG3 ALOX15B AMPD1 ANKH ANKRD37 ANOS1 ANPEP APBB1 APOE ARHGDIB ARID3A ARID5B ARL4C ARNT2 ASAH1 ATF3 ATG14 ATOH7 ATP10B ATP12A ATP13A2 ATP5PD ATP8A1 AURKC BAAT BACE1 BACH2 BARX1 BCAS2 BCAT1 BCL11A BDNF BEST1 BGLAP BHLHE22 BLNK BOK BRINP1 BTK C1QTNF3 C3 C5 CACNA1C CACNA1E CALB1 CAMK2D CAPNS1 CATSPER1 CBLIF CCL24 CCL26 CCL8 CCN1 CCN2 CCN6 CCNG2 CCR6 CD101 CD19 CD2 CD200 CD244 CD27 CD40 CD52 CD69 CD79A CD79B CD83 CD84 CDC14A CDC7 CDK8 CDKN1C CEBPA CEBPZ CECR2 CEP135 CES1 CHD5 CHKA CIITA CITED1 CITED2 CKM CLCN2 CLEC2D CLK1 CLNK CLU CNR1 COL10A1 COL1A1 COL1A2 COL24A1 COL3A1 COL5A1 COL6A3 COL9A1 COL9A3 COMMD1 COPS3 CORIN COX7A2L CPEB1 CPS1 CR1 CR2 CREB3L3 CRTC1 CSF3 CSNK1A1 CTLA4 CTNS CTSF CTSK CTSV CUBN CX3CL1 CXCL13 CXCL2 CXCR4 CXCR6 CYBRD1 CYP24A1 CYP2B6 CYP2C19 CYP2C8 CYP2C9 CYP4V2 CYP7B1 DACT2 DBH DCAF1 DCAF6 DCLK1 DCN DDB2 DDIT4 DDX17 DDX18 DDX21 DEK DEPP1 DFFA DHRS2 DIAPH1 DIRAS3 DLX4 DMRTA1 DNAJC7 DNER DSC3 DSG4 DUSP1 DYNC1I1 DYRK1A E2F3 EBF3 EDN1 EEF1A2 EFEMP2 EFNB3 EGR1 EGR2 EGR3 EIF2S2 EIF4G1 ELAVL4 ELN ENAM ENDOU ENOX1 ENTREP1 EP300 EPHA1 EPOR EPSTI1 ERBB2 ERBB3 ERP29 ESR2 ESRRG ETF1 ETV6 EWSR1 EYA4 F11R F2R F5 F7 FABP2 FAIM FAP FBLN1 FBLN2 FBN1 FBN2 FCER2 FCGRT FGF20 FGFR2 FGFR3 FKBP1B FMO1 FMO3 FOLH1 FOS FOSB FOXD1 FOXE3 FOXO6 FOXP2 FREM2 FTH1 FUT8 FZD1 FZD7 FZD8 GALNT14 GALNT6 GAMT GATA3 GATA6 GATM GCNT4 GCSAM GDF7 GEM GK GLI1 GLI2 GLMN GLUL GNRH2 GPC6 GPHRB GSS GTF2H2 GTF3A GUCY1A1 GUCY2D HAP1 HDAC3 HERC5 HEY2 HGFAC HIP1R HLA-DMB HLA-DPA1 HLA-DQA1 HLA-DQB1 HLA-DRB5 HMCN1 HOXC4 HOXC6 HPN HR HSD17B3 HSD3B1 HSP90AA1 HSPA1B HSPA4 HSPH1 HTRA1 IARS1 IDO1 IER2 IFIT1 IFNG IGFBP6 IKZF1 IKZF3 IL16 IL17F IL22 IL5 INHBB INPP5K INSM1 IRAK4 ISG15 ISYNA1 ITGA11 ITGAE ITGAL ITGAV ITPR1 ITPR3 JADE1 JUN KCNC3 KCND3 KCNH2 KDM4A KEL KIF5B KLF11 KLF2 KLF8 KLK6 KLKB1 KLRC3 KLRG1 KLRK1 L1CAM LARS2 LBP LCK LDB1 LEF1 LGALS7 LIFR LILRB1 LIMD2 LLGL1 LMTK2 LPL LTBP3 LTBP4 LUM LY6E LY6K MAF MAFG MAGEA11 MAP2K4 MAP3K1 MAP3K8 MAPK12 MAPRE1 MAPRE2 MBD4 MDFIC MDM4 ME3 MECP2 MEIS2 MEP1B MMP11 MMP13 MMP19 MMP2 MMP8 MOV10L1 MRM3 MSI2 MTA3 MUC6 MYBL1 MYCN MYH4 NAAA NAIP NAT2 NCOR1 NEK1 NELL2 NEUROG3 NFATC1 NFATC2 NFKB1 NGFR NID2 NLGN4X NLRP2 NOD1 NOX4 NPAS3 NPC1L1 NPPC NPY1R NR4A1 NR4A2 NRAS NRCAM NRP2 NTF3 NTSR1 ODAM ONECUT3 ORMDL3 PADI3 PCDH19 PCSK1 PCSK1N PCTP PDCD4 PDE6B PDE7A PDGFC PEG3 PEPD PER3 PFDN6 PFKP PGC PGK1 PGR PHB1 PHC1 PHEX PHLPP1 PHYHIPL PIAS1 PIAS2 PIK3IP1 PITRM1 PLA2G4A PLG PLIN5 PLK3 PLXNB3 PNPLA3 POLR1E POLR3E POU4F1 PPDPF PRDM16 PRG4 PRKCB PRKCG PRLR PRODH PRSS23 PTCH2 PTGER3 PTGER4 PTH1R PTHLH PTK6 PTPN11 PTPN22 PTPRC PTPRU PYHIN1 RAB27A RAC3 RAD50 RANBP2 RAPSN RASGEF1B RASGRF1 RBM5 RBP2 RCN1 RDH12 RECK RELN REN RGN RGS1 RHOBTB2 RHOH RIGI RNASE3 RNF144A RNF6 ROCK2 ROS1 RPE65 RPN1 RSU1 S100A2 SALL4 SAMD9L SARS2 SCD SCMH1 SCNN1G SCTR SDC3 SDCBP SDHB SEMA4B SERINC3 SERPINB1 SERPIND1 SERPING1 SETBP1 SFRP4 SGCB SGK1 SHISA3 SIGLEC1 SIK1 SIX1 SIX3 SLAMF6 SLC13A3 SLC14A1 SLC15A1 SLC16A2 SLC1A2 SLC25A42 SLC28A2 SLC29A4 SLC2A1 SLC2A5 SLC35A4 SLC38A1 SLC38A4 SLC45A2 SLC6A6 SLC7A1 SLC7A7 SLC7A8 SLC9C1 SLITRK6 SMAD7 SMIM7 SND1 SOD3 SORBS2 SOS1 SOSTDC1 SOX1 SP100 SPATA18 SPEF2 SPG21 SPINK4 SSBP3 SSTR1 ST3GAL5 ST6GAL2 STAG3 STAT2 STK17B STRA6 STXBP1 STXBP6 SULT1C2 SULT2A1 SULT2B1 SYNJ1 SYTL2 TAF7L TALDO1 TBX4 TCERG1 TCL1A TDO2 TENT4A TET2 TF TFAP2E TFF1 TFRC TGFB1 TH THBS2 TJP2 TKT TLCD3A TLR10 TLR6 TM9SF2 TMEM131L TMIE TNFAIP8 TNFSF4 TNXB TOP1 TRAK1 TRIM22 TRPV4 TSC22D3 TSPAN9 TSPYL5 TTC21A TTR TUBA1A TWIST1 TXNRD1 UCHL1 UGDH UGT2B15 UNC5D UPK3A USF1 USP24 USP44 UST UVRAG VAMP4 VANGL1 VCP VDAC1 VEGFB VGF VHL VNN1 WDFY4 WEE1 WNT10B WNT2 XAF1 XPO1 XPO4 XRCC4 YWHAB YWHAG ZBTB14 ZFP36L1 ZNF226 ZNF234 ZNF266 ZNF300 ZNF302 ZNF382 ZNF615 ZNF750 ZNF804A ZNF83
